Source: Rummagene, which extracts columns of genes from supplementary tables. Genes are given as human symbols even where the study used another organism, and not in the table's order.

Genes (125): APOC2 KLKB1 APOC3 AMBP BCHE PGLYRP2 SERPINA3 CPN2 FGA HBA1 C6 FBLN1 APOD APCS SERPINF2 HBB C1QC KNG1 C1QB CHMP4A DCP2 PLG C1S HRG RBP4 GP1BA C4A FN1 C7 LUM F12 SERPIND1 STXBP5 SAA4 LGALS3BP ACTB TMEM198 SELENOP AGT CFI CP C16orf46 KRT1 SERPINA7 ITIH2 CPN1 C8G LYZ PPBP SERPINC1 VTN SERPINF1 C4BPB ALB A2M KRT9 C2 PON1 THBS1 HYDIN APOH BTD CD5L AZGP1 SERPING1 TTR APOM CPB2 JCHAIN AHSG MASP1 APOA2 CFHR2 F13B C3 CFB A1BG ITIH1 KRT10 CLEC3B ITIH4 LRG1 HPX APOA1 LCAT SERPINA1 IGFALS FCN3 C1R CRP SERPINA4 ORM1 APOB APOA4 C9 CFHR1 C8B PZP TF ATRN F10 C1QA GSN APOE CFP GC F2 C4BPA GPX3 HP AFM PROS1 HABP2 CFH C8A C4B LPA FETUB S100A8 ITIH3 C5 CA1 KRT2 SERPINA6 CLU
Column: 12953_2020_165_MOESM2_ESM.xlsx-USPs_LTBI_USPs_HC-Unnamed_19
Caption: pre-fractionation in two technical replicates. Using the MaxLFQ algorithm 189 proteins were quantified (Supplemental Table-S**2**)  Additional file 2: Supplemental dataset S2. Differentially abundance values of proteins comparing four groups (HC, LTBI, NTM and active TB) to each other’s measured from analyzed in two technical replicates computing the abundances with the MaxLFQ software tool. The analytes were measured from 40 enrolled participants (10 each for the cohorts HC, LTBI, active TB and NTM) from unstimulated and 40 enrolled participants (10 each for the cohorts HC, LTBI, active TB and NTM) from stimulated. Thirty-five proteins were differentially expressed in LTBI comparing to HC, 43 proteins were differentially expressed in NTM comparing to HC and 49 proteins were differentially expressed in active TB comparing to HC, 34 proteins were differentially expressed in NTM as compared to LTBI, 41 proteins were differentially expressed in active TB as compared to LTBI, and 39 proteins were differentially expressed in active TB as compared to NTM in unstimulated plasma samples. In the meanwhile, 50 proteins were differential expressed in LTBI comparing to HC, 41 proteins were differential expressed in NTM comparing to HC, 61 were differentially expressed in active TB comparing to HC, 13 proteins were differentially expressed in NTM as compared to LTBI, 64 proteins were differentially expressed in active TB as compared to LTBI, and 43 proteins were differentially expressed in active TB as compared to NTM. Independent-sample t testing was performed and P-values < 0.05 were considered statistically significant. Student’s t-test difference of + 1 or − 1 was used as cutoff value. False discovery rate was calculated and q-values ≤0.05 were also considered statistically significant. Columns in the Excel files designate technical replicates (donated by rep), comparison groups, peptides, T-test difference, t-test values, q-values, protein ID, protein names and gene names. Significantly up-regulated proteins were highlighted by red color, significantly down-regulated proteins were highlighted by blue color, non-significantly up and down regulated proteins were highlighted by yellow color and not regulated proteins were highlighted by black color

Genes (129): C5 TF CP AMBP HP FGG APOC2 PZP APOB PPBP SELENOP CFB AZGP1 KRT9 C9 F2 HRG ITIH2 C1QB C8G SERPINF1 FETUB ITIH4 FBLN1 IGFALS APOM C2 F12 APOA1 LRG1 STXBP5 HBA1 BCHE APOD C4A F11 C6 KRT2 SERPIND1 CFH SERPING1 F10 GC FCN3 CFHR2 CFP LUM AFM ORM1 GP1BA HYDIN C1R APOC3 KLKB1 SERPINC1 C8A CA1 TMEM198 S100A8 C1S PLG APOA2 C1QA ATRN ITIH1 PROS1 APOF C8B CRP CLEC3B CA2 CFI LPA CD5L APOA4 FN1 APOH CPN2 SERPINA4 ACTB PON1 SERPINA7 FGB C7 JCHAIN LGALS3BP SERPINA1 APOE HPX SIGLEC16 CPB2 APCS SERPINA6 THBS1 KRT10 AGT GSN TTR C4BPB CPN1 AHSG MASP1 HABP2 C4B KNG1 C1QC ALB SERPINA3 VTN FGA ITIH3 SERPINF2 GPX3 HBB LYZ RBP4 A1BG PGLYRP2 C4BPA F13B CFHR1 CLU CHMP4A A2M PRDX2 BTD SAA4 C3 KRT1
Column: 12953_2020_165_MOESM2_ESM.xlsx-UPSs_NTM_UPSs_HC-Gene_names

Genes (134): AZGP1 SERPINA7 C4BPA GPX3 THBS1 APOB S100A8 LGALS3BP ACTB C4A PGLYRP2 APOF CPN1 LPA CD5L AFM KRT10 CLU KRT9 HBA1 ITIH2 LYZ AGT CFI CRP A2M BTD KLKB1 C1R SERPINA1 C1S AMBP CPB2 F13B FGG TTR C5 F10 BCHE HYDIN ITIH3 CFHR1 APOC3 FN1 SIGLEC16 SERPIND1 VTN APOA4 TPM4 SERPINF2 C6 KRT1 KRT2 C1QB GSN CA2 F2 ITIH1 APOM STXBP5 C4BPB FCN3 C8G C8A CHMP4A GC ATRN LRG1 SAA4 PZP ORM1 CFP PON1 RBP4 SPTLC3 HRG CFB SERPING1 KNG1 HABP2 AHSG C2 ITIH4 C1QC F11 APOH PROS1 C1QA CFH PPBP HP FGB IGLL5 FETUB C8B APOA1 C9 FBLN1 CA1 CPN2 PLG TMEM198 GP1BA IGFALS PRDX2 SERPINF1 ALB SERPINA4 TF APCS CP CLEC3B DEFA3 SERPINA6 SERPINA3 JCHAIN CFHR2 APOC2 APOD HBB SERPINC1 C7 APOE APOA2 HPX C3 SELENOP FGA LUM F12 MASP1 PF4 A1BG C4B
Column: 12953_2020_165_MOESM2_ESM.xlsx-UPSs_NTM_UPSs_HC-GN

Genes (135): ITIH2 C1QC HBB APCS ATRN CFP HABP2 AFM STXBP5 APOE FGG SIGLEC16 F10 CFHR4 SERPINA4 KRT10 AZGP1 APOF HRG CFHR2 ALB APOC2 CP TTR CPN2 ACTB PGLYRP2 APOH KRT1 S100A9 IGFALS C9 FCN3 AGT SERPINA5 C8B CHMP4A CPN1 APOC3 SERPINA1 APOA1 C1S KNG1 C5 ITIH3 ITIH4 LRG1 GAPDH HBA1 C2 C4A KLKB1 GC A2M APOB S100A8 SERPIND1 ORM2 APOA2 SAA1 PZP C3 GSN CFB LUM PROS1 A1BG SERPINF1 GPX3 C8G C1R HPX APOD CFI CRP SERPINA3 AMBP AHSG LYZ RBP4 APOM F12 TMEM198 CFH ITIH1 PPBP FBLN1 KRT2 C4BPA SERPINC1 C1QA ORM1 F13B CFHR1 PON1 MASP1 FGB C4B LCAT F2 GP1BA APOA4 SELENOP CA1 TF CPB2 JCHAIN PLG LGALS3BP SERPING1 SERPINF2 F13A1 VTN HYDIN THBS1 C7 HP KRT9 SERPINA6 LCP1 FETUB FGA SERPINA7 C6 C8A C4BPB C16orf46 BCHE CD5L C1QB CLEC3B SAA4 BTD CLU FN1
Column: 12953_2020_165_MOESM2_ESM.xlsx-UPSs_TB_UPSs_HC-Gene_names

Genes (141): FCN3 AFM CFP CP C7 ITIH3 APOA4 LYZ CFHR1 GAPDH S100A9 APOM GC C8B KRT9 F2 FBLN1 LCP1 SERPINF1 IGFALS GP1BA HP SERPINA4 SERPIND1 LUM FETUB C1QC AHSG C9 GSN CLEC3B APCS CFHR4 HABP2 CFH PON1 APOA2 AGT APOH APOF MASP1 CD5L SERPINC1 IGLL5 CFB PROS1 KNG1 SIGLEC16 APOC2 C8G C3 F12 F10 PPBP HPX SERPINA5 CFI RBP4 LCAT C1QB JCHAIN VTN BTD CLU AMBP TF HBB C8A LRG1 FN1 F13A1 SERPINA1 ORM2 CPN1 CRP APOE LGALS3BP ACTB C1QA ALB SAA1 C1S ITIH4 APOA1 C16orf46 SERPINF2 TTR C4B PZP SERPINA7 SERPING1 APOD THBS1 KRT2 CPN2 SERPINA3 PGLYRP2 SPTLC3 SELENOP FGB CHMP4A S100A8 TMEM198 TPM4 F13B DEFA3 PLG C1R C4BPA PF4 SERPINA6 ATRN KRT1 ITIH1 BCHE C4BPB CPB2 C2 SAA4 C4A KRT10 CFHR2 CRISP3 APOB HBA1 FGA HRG C5 APOC3 AZGP1 ORM1 C6 CA1 A2M HYDIN FGG STXBP5 KLKB1 ITIH2 GPX3 A1BG
Column: 12953_2020_165_MOESM2_ESM.xlsx-UPSs_TB_UPSs_HC-GN

Genes (106): RBP4 LRG1 ALB C1S LPA CFH CD5L APOB AHSG C8A APOF APOE APOH C2 AGT ACTB HRG C1QB FGA AFM AZGP1 SAA4 SIGLEC16 APOA2 CHMP4A TF SERPIND1 CPN1 CLU C8B PROS1 GSN APOA4 SERPINA4 F2 JCHAIN SERPINC1 LUM PPBP GC APOA1 HP APOM F10 C6 C16orf46 ITIH3 FN1 PON1 PZP CFB APOC2 C1R CPB2 CFI A2M SERPING1 AMBP BCHE F11 F12 HYDIN C8G C4B CA1 FGG FGB CP C7 CFHR2 A1BG APOD TTR C4A SERPINA3 STXBP5 C1QC C9 PLG LGALS3BP ITIH2 SERPINF2 SERPINA1 ITIH1 KRT2 CPN2 TMEM198 C5 C3 SERPINA6 ATRN ITIH4 KRT10 PGLYRP2 HABP2 C4BPA KRT1 APCS KLKB1 CFHR1 VTN F13B SERPINF1 IGFALS FCN3 KNG1
Column: 12953_2020_165_MOESM2_ESM.xlsx-UPSs_NTM_UPSs_LTBI-Gene_names

Genes (111): C1QB SERPIND1 SERPINA4 C8A PROS1 SERPINF2 APOA2 CHMP4A PPBP AHSG GSN CFB F13B C1QC GC A2M C16orf46 HP C3 PF4 HRG PZP IGLL5 PLG APOA4 FGB CP KRT10 AZGP1 ITIH2 SERPINA6 C4BPA TF LPA CFHR1 LRG1 PGLYRP2 KRT1 KLKB1 PON1 APOE C1R C6 AFM APOM A1BG HABP2 ITIH4 SPTLC3 C8B APOD TMEM198 C8G DCP2 STXBP5 ACTB TTR SERPING1 APOF ATRN F2 APOH LGALS3BP KRT2 F12 SIGLEC16 APOC2 SERPINF1 CFI ALB CA1 CFHR2 AGT SERPINA1 FN1 CPB2 FGA CFH VTN C4B SERPINC1 CD5L BCHE CLU CPN1 FGG F10 C4A ITIH3 CPN2 DEFA3 KNG1 APOA1 F11 LUM SERPINA3 C7 C1S C9 C2 AMBP HYDIN IGFALS APOB C5 JCHAIN SAA4 FCN3 APCS ITIH1 RBP4
Column: 12953_2020_165_MOESM2_ESM.xlsx-UPSs_NTM_UPSs_LTBI-GN

Genes (126): C8G F13A1 C1QC F12 CLU CPN2 LPA APOA4 BTD CA1 KRT10 PPBP MASP1 CFH AHSG KLKB1 CFP CFHR1 SERPINA1 C4A APOA1 C2 HP C5 AMBP APOC3 F2 SERPINC1 LCP1 C4B C8A STXBP5 CP FGB LRG1 AZGP1 BCHE CLEC3B GC ITIH2 KNG1 SERPINA3 FETUB ITIH1 SERPINF1 C1QA S100A9 SERPINA6 APOA2 GP1BA C6 HPX ORM1 SAA1 CPB2 PZP C7 APCS ITIH4 FCN3 HYDIN HRG PON1 APOD C16orf46 SERPINA7 RBP4 FGG SAA4 ORM2 PGLYRP2 APOH C1QB AGT ALB C1R A2M SERPINF2 C1S C8B SERPINA4 CPN1 LCAT TTR APOM C9 AFM FGA C3 FBLN1 JCHAIN DCP2 F13B ACTB HABP2 ATRN A1BG LGALS3BP PLG VTN SERPING1 SELENOP C4BPB APOB GSN S100A8 KRT1 PROS1 ITIH3 GPX3 CFHR2 CFB C4BPA CFHR4 APOC2 GAPDH CFI SERPIND1 CRP CHMP4A SIGLEC16 CD5L F10 APOE IGFALS LUM
Column: 12953_2020_165_MOESM2_ESM.xlsx-UPSs_TB_UPSs_LTBI-Gene_names

Genes (132): A1BG HP C8A CA1 C3 AHSG C4A CLU F12 ITIH1 S100A9 APOB ATRN CPN1 KRT1 SELENOP TTR APOA4 GAPDH F13B LCAT ORM1 SAA1 AGT ITIH3 C9 AMBP FGA C1QC LRG1 PPBP LGALS3BP C4BPA FN1 SERPINF2 SERPINA6 SERPINF1 TPM4 C8B SPTLC3 C1S C6 PZP GC RBP4 STXBP5 APOM FCN3 ITIH2 AZGP1 C8G C7 C1R APOA2 CPB2 CD5L SERPING1 VTN C1QA FGB ALB PROS1 CFH CFP CFI KLKB1 LUM GPX3 CP C16orf46 C4B APOD CPN2 CRISP3 APOC2 ORM2 APCS LPA APOE FGG KRT10 CRP PON1 LCP1 BCHE F10 MASP1 CHMP4A HRG GP1BA CFHR1 AFM ACTB C1QB SERPINA3 PGLYRP2 SERPINA4 S100A8 SERPINC1 APOC3 C5 IGLL5 CFHR2 HYDIN C2 PF4 BTD F2 SERPIND1 A2M SERPINA7 ITIH4 JCHAIN CLEC3B SERPINA1 APOA1 GSN C4BPB CFB F13A1 SAA4 HPX SIGLEC16 APOH PLG IGFALS FBLN1 KNG1 HABP2 FETUB DEFA3 CFHR4
Column: 12953_2020_165_MOESM2_ESM.xlsx-UPSs_TB_UPSs_LTBI-GN

Genes (133): APOC2 ITIH2 A2M LUM SERPINA6 S100A8 SERPING1 C7 PZP GPX3 KLKB1 C8A C16orf46 CLU C1QA FCN3 RBP4 KRT1 PPBP F13B KNG1 KRT2 ORM2 CFI C3 AHSG STXBP5 AGT KRT10 ORM1 IGFALS HYDIN GSN SELENOP C8B C4B C5 C9 C1QC FN1 CPN2 CFHR3 VTN SERPIND1 SERPINA3 BCHE FGA SERPINA4 C8G CA1 FGB ECM1 CFB SAA1 APCS CFP SERPINF2 APOA1 APOF CP AMBP LCAT CFH TTR HPX FETUB CPB2 C4A FGG LPA TMEM198 APOH SAA4 CD5L ITIH1 F12 PROS1 FBLN1 GAPDH C1R C1QB F11 LRG1 PLG APOA4 LGALS3BP SERPINC1 HRG CFHR4 ATRN SERPINA1 F2 C1S ACTB APOB JCHAIN PON1 APOD CFHR1 SERPINF1 SERPINA7 ITIH3 KRT9 PGLYRP2 C4BPA MASP1 APOA2 APOC3 APOE CHMP4A SIGLEC16 C2 S100A9 CLEC3B F10 AFM CRP HABP2 ITIH4 ALB GC CPN1 AZGP1 CFHR2 C6 GP1BA BTD APOM A1BG LCP1 HP F13A1 C4BPB
Column: 12953_2020_165_MOESM2_ESM.xlsx-UPSs_TB_UPSs_NTM-Gene_names

Genes (139): ECM1 BCHE AZGP1 C1QB CFI VTN AMBP RBP4 ORM1 F2 C8B ORM2 KRT1 SIGLEC16 LRG1 C4BPA HABP2 AHSG APOE CP SPTLC3 SERPINF2 APOA4 PROS1 PON1 SERPINA6 SAA4 BTD PF4 CHMP4A CLEC3B HRG SERPIND1 JCHAIN C1QA CFHR4 KNG1 APOH CFP GAPDH IGFALS CA1 SERPINF1 C1S ATRN FETUB SERPINC1 LCAT FBLN1 APOA2 ITIH2 C8G APOB S100A9 KLKB1 APOM CPB2 A2M C1R SERPINA1 HYDIN CFH SAA1 HP SERPINA3 CFB APOF SERPINA7 STXBP5 AGT DEFA3 ITIH4 F10 KRT10 GSN ITIH3 GP1BA FGA TPM4 C8A ACTB PZP APOC3 KRT2 GC C4B C2 APOA1 PPBP GPX3 FN1 KRT9 AFM LUM S100A8 CLU SERPINA4 CFHR2 FGB C4A LGALS3BP CRP IGLL5 SERPING1 A1BG CFHR3 APOD F13A1 TTR LPA C6 FGG APCS CPN2 CFHR1 TMEM198 CRISP3 C7 CPN1 ITIH1 PGLYRP2 C9 C5 F13B LCP1 PLG SELENOP F12 HPX APOC2 C3 C1QC C16orf46 CD5L F11 MASP1 C4BPB ALB FCN3
Column: 12953_2020_165_MOESM2_ESM.xlsx-UPSs_TB_UPSs_NTM-GN

Genes (116): KRT1 HERC2 ITIH3 AHSG LPA PRDX2 APOA1 ECM1 CHMP4A A2M SERPINA6 SERPING1 FGG CFHR2 APCS C6 AGT APOH GSN APOC2 THBS1 HBA1 CP BCHE APOB F11 HRG PZP PROS1 SIGLEC16 AZGP1 CFH TMEM198 C9 ACTB LRG1 CLC PGLYRP2 SERPINC1 HP FN1 APOE CPN1 C4BPA CPN2 C1S AMBP LUM FGA C1R SAA4 C1QC HBD CFP APOD SERPINF2 TTR C7 SERPINA4 PPBP ALB CFI CRP HBB ITIH4 C4A VTN JCHAIN CLU C8A C1QB RBP4 CFHR1 PLG C4B CFB F13B F12 HYDIN CD5L SELENOP APOA2 SERPINA1 C4BPB FCN3 CA2 FGB C2 C3 F10 SERPINF1 SELL SERPINA3 HABP2 C8G C8B PON1 CA1 A1BG AFM GC KNG1 F2 TF SERPIND1 ITIH2 STXBP5 DCP2 APOA4 HPX ATRN ITIH1 KRT10 APOM KLKB1 C5
Column: 12953_2020_165_MOESM2_ESM.xlsx-SPSs_LTBI_SPSs_HC-Gene_names

Genes (121): KNG1 C8B C4BPA HABP2 A1BG ECM1 SAA4 APCS SERPINF2 ALB C7 RBP4 C4B FGB SERPINA4 APOH SERPINF1 FGA A2M CFP HP CLC H2AC14 CFI CP TF FGG APOE LUM PF4 IGLL5 KRT1 BCHE ITIH3 GSN ITIH1 PPBP SIGLEC16 AHSG HRG APOA2 PLG C5 AMBP CFH C8A HBD APOC2 CPN2 AGT LPA SELENOP APOA1 CA1 FN1 F10 JCHAIN C9 ATRN C1S PRDX2 F12 CFB SERPINA3 PON1 SELL F2 HYDIN CFHR2 CLU DEFA3 AZGP1 CA2 SERPINC1 ITIH2 APOD F13B ACTB C3 PGLYRP2 PROS1 THBS1 SERPIND1 SPTLC3 APOB KRT10 C4A CHMP4A HBA1 TTR CRP DCP2 PZP C8G ITIH4 SERPINA1 HPX VTN C1QC KLKB1 AFM LRG1 C2 FCN3 CFHR1 C1QB GC HERC2 SERPING1 STXBP5 HBB C1R F11 APOA4 CPN1 C6 CD5L TMEM198 C4BPB SERPINA6 APOM
Column: 12953_2020_165_MOESM2_ESM.xlsx-SPSs_LTBI_SPSs_HC-GN

Genes (108): STXBP5 FGG AZGP1 FGB FCN3 SERPINA3 AFM A2M C16orf46 HBA1 GC SELL APOE LRG1 PRDX2 RBP4 CPN2 ITIH3 SELENOP TTR C9 ACTB C4BPA PLG C1S FN1 C8B ITIH2 APOM SERPING1 C6 CHMP4A CA1 KRT1 C7 AMBP PZP APOC2 AGT PPBP KNG1 APOA4 KLKB1 ALB SERPINA1 LPA APOB C4A C8G CFB AHSG CRP F13B SERPINF1 CFP TMEM198 SERPIND1 APOA2 APCS ITIH1 TF SERPINC1 LUM KRT10 SIGLEC16 CFI C4B C5 A1BG FGA PON1 CFHR1 ITIH4 HABP2 HP VTN HPX C1R C3 APOA1 SERPINA4 SAA4 CP C1QB CPN1 CFHR3 CLU GSN C2 HBB ATRN APOH CD5L HRG HBD F11 THBS1 APOD CFH JCHAIN SERPINA6 HYDIN CFHR2 C8A F2 C4BPB F10 SERPINF2
Column: 12953_2020_165_MOESM2_ESM.xlsx-SPSs_NTM_SPSs_HC-Gene_names

Genes (113): C8A CFHR3 C4BPB C8B C4A APOB SAA4 ITIH1 FCN3 C1QB F10 STXBP5 ATRN SERPINA3 AGT C3 APOA4 SERPINA1 HPX HP APOH PON1 AMBP C1R SERPINC1 CHMP4A C7 C6 SPTLC3 CFHR2 SERPINF2 SELENOP A1BG KRT10 TMEM198 AFM SERPIND1 ITIH3 SELL PF4 APOM C4B HYDIN C2 TF SERPING1 CPN1 VTN APOE CFP KNG1 ACTB HABP2 ITIH4 DEFA3 JCHAIN PRDX2 SERPINA4 C9 RBP4 PPBP F13B APOD ITIH2 HRG ALB GC KRT1 HBB PLG FGG LUM AZGP1 IGLL5 A2M CFHR1 HBD LPA C8G C16orf46 THBS1 F2 FGB CD5L F11 APCS HBA1 LRG1 CRP FN1 FGA CPN2 SIGLEC16 GSN PZP CP SERPINA6 H2AC14 SERPINF1 CA1 TTR APOA2 CFB APOC2 AHSG KLKB1 C5 CFH C4BPA C1S CFI CLU APOA1
Column: 12953_2020_165_MOESM2_ESM.xlsx-SPSs_NTM_SPSs_HC-GN

Genes (134): SAA4 CFI SERPIND1 CLU CFHR3 C4BPA FCN3 CHMP4A PPBP C7 PON1 C1R SAA1 C4B FBLN1 APOH AMBP CP FETUB ITIH3 LCAT HBA1 TMEM198 ITIH2 LGALS3BP KRT1 LTF F11 RBP4 APOC3 AHSG C4BPB PGLYRP2 APOA1 APOA4 F13B APOD APOF AZGP1 APOC2 APOE CRP HP KLKB1 AFM S100A9 FGG C16orf46 SELENOP ITIH1 SERPINF1 A2M C1QA HBD PZP ITIH4 F10 KNG1 LRG1 LUM PRDX2 CD5L ORM2 C9 CFHR1 KRT10 ECM1 ACTB CPN1 APOA2 CFB APOM CPB2 BTD C8B IGFALS LPA TF AGT PLG GC HRG C2 C1QB FGA SERPING1 CFP SERPINA6 LCP1 HPX C6 S100A8 C1S CA1 CDK5RAP2 FN1 GSN MPO VTN PROS1 HBB C8A C3 GPX3 APOB STXBP5 CFH CPN2 APCS CLEC3B A1BG SAA2 THBS1 FGB ORM1 F2 SIGLEC16 SERPINC1 C4A SERPINA3 HABP2 TTR C1QC SERPINA4 SERPINF2 HYDIN CA2 JCHAIN C8G SERPINA1 ALB CFHR2 SELL C5
Column: 12953_2020_165_MOESM2_ESM.xlsx-SPSs_TB_SPSs_HC-Gene_names

Genes (141): CFHR3 C8A HRG SELL JCHAIN PRDX2 APOA4 LTF C3 FCN3 C9 CLEC3B F10 KNG1 SERPINA4 AGT HYDIN AMBP LCP1 BTD C2 SELENOP F11 APCS ITIH4 FETUB TF ORM1 PZP PPBP APOH A1BG ITIH1 HBD C1S LPA CLU KRT10 H2BC13 APOC2 SERPINF1 ECM1 C4A ACTB SERPINF2 FBLN1 MPO CFH TTR HBB F2 THBS1 CRP C7 SERPIND1 ITIH2 C16orf46 CA1 PGLYRP2 CFI C6 HP APOM LRG1 CA2 GPX3 LGALS3BP KLKB1 APOD RBP4 IGLL5 GSN CDK5RAP2 AZGP1 C4B APOA2 LUM HABP2 TMEM198 CPB2 C8G APOA1 H3-5 PF4 AFM PON1 A2M SIGLEC16 H2AC14 SERPINA6 SAA1 C1QC KRT1 SERPINA3 ALB C4BPB CHMP4A CPN1 C8B SPTLC3 CPN2 CFB STXBP5 APOF PROS1 S100A8 HBA1 C1R APOC3 CP CD5L F13B CFHR2 FGG C5 AHSG SERPINC1 GC PLG S100A9 FN1 C1QB CFHR1 C1QA SERPING1 FGB APOB SERPINA1 CFP SAA4 ORM2 C4BPA SAA2 DEFA3 APOE FGA IGFALS ITIH3 VTN LCAT HPX
Column: 12953_2020_165_MOESM2_ESM.xlsx-SPSs_TB_SPSs_HC-GN

Genes (103): HBA1 ATRN TF C8B HABP2 FN1 CD5L GSN CLC CD14 CPN2 C4BPA C9 C1QC SAA4 SERPINF2 FCN3 HBD GC F2 CFH THBS1 SERPING1 F10 ALB CP HERC2 C1S PON1 C4B PZP LUM HPX SERPINA1 KNG1 C7 F13B CFHR3 APOM SIGLEC16 KLKB1 VTN APOA4 AMBP KRT10 HRG APCS DCP2 SERPINA3 APOH SERPINF1 CLU F12 STXBP5 A1BG C8G APOA1 C6 CFHR1 FGA CHMP4A C4A ITIH3 A2M PLG C3 KRT1 CPN1 SERPINA6 APOD APOE APOC2 FGG SERPINC1 AZGP1 CFI FGB AGT LPA F11 JCHAIN C8A ITIH1 C1QB HBB APOA2 PRDX2 HYDIN ITIH4 ACTB APOB LRG1 ITIH2 PPBP CA1 CFB C2 AFM C4BPB C5 C1R CA2 SERPIND1
Column: 12953_2020_165_MOESM2_ESM.xlsx-SPSs_NTM_SPSs_LTBI-Gene_names

Genes (107): LPA SERPINA6 CA1 C1QC HERC2 SPTLC3 PF4 CA2 GC CLU PRDX2 C9 C4BPA SERPINC1 VTN C1QB KRT10 CP HBD AGT PLG F12 C1R SERPINF1 F13B CFB KNG1 APOA2 F2 APOA4 SAA4 C8B STXBP5 FCN3 CFH ACTB APOD THBS1 SERPINA3 IGLL5 F11 CFHR1 GSN CPN1 APOH SERPINF2 C4B APOM C1S C2 CHMP4A HPX CPN2 HBA1 C6 CFI SERPIND1 APCS HRG PON1 ITIH1 ITIH4 ITIH3 C4BPB AFM PPBP ALB FGG AZGP1 SIGLEC16 CD5L HBB C7 DCP2 A2M LUM ATRN FGA CLC JCHAIN TF SERPING1 A1BG ITIH2 FN1 DEFA3 LRG1 APOE APOB CFHR3 APOA1 APOC2 FGB C5 C4A HYDIN SERPINA1 C8G PZP C3 C8A AMBP HABP2 CD14 KLKB1 F10 KRT1
Column: 12953_2020_165_MOESM2_ESM.xlsx-SPSs_NTM_SPSs_LTBI-GN

Genes (135): ITIH4 LCAT APOA2 HBB F11 LCP1 CA2 IGFALS CLEC3B APOF C1QB SERPINA1 CD5L LUM PZP SERPINF1 APOC2 MPO F12 ACTB HRG CRP APOH C1QC CFB ALB C4BPB ITIH2 SIGLEC16 C8B KRT10 SAA4 RBP4 LRG1 APOA1 ITIH1 CPB2 CPN2 GAPDH HABP2 AMBP HBD C8A KLKB1 SERPINA6 FGA F13B C4B SERPIND1 FCN3 CHMP4A HERC2 CLC FGB F10 APCS DCP2 FN1 CFI LPA SAA1 C9 C4A LTF PRDX2 AHSG KRT1 BTD HP CFHR2 PROS1 ORM1 C2 AGT SAA2 CFH SERPING1 CFHR1 APOD AZGP1 SERPINA4 SERPINF2 C8G C7 GSN CFHR3 C1S GPX3 ITIH3 CP C16orf46 APOB JCHAIN APOA4 THBS1 AFM S100A8 ATRN C3 PPBP F2 SERPINA3 SELENOP CPN1 TF KNG1 GC APOE A2M STXBP5 S100A9 C5 APOC3 LGALS3BP A1BG ORM2 PGLYRP2 FGG VTN CDK5RAP2 SERPINC1 APOM C1R PON1 FETUB C4BPA HBA1 PLG CA1 C6 ECM1 FBLN1 CLU C1QA HYDIN
Column: 12953_2020_165_MOESM2_ESM.xlsx-SPSs_TB_SPSs_LTBI-Gene_names

Genes (142): APOD CFH ATRN C8B SERPINF2 SERPINF1 AGT H2AC14 ORM2 FGG CD5L APOM ACTB JCHAIN GSN C4BPA CPN1 C6 DEFA3 APOA1 ALB PRDX2 SERPINA6 APOC2 C4B PON1 C4BPB DCP2 CLEC3B MPO LCAT HRG APOC3 CA1 ECM1 CRP KLKB1 SERPINA3 C1R GPX3 CFB KNG1 C7 HBB C1S FGB CFHR2 APOH F12 RBP4 C3 HERC2 PLG SAA1 FGA C8A C16orf46 C1QB VTN CFHR3 ITIH2 C4A CA2 BTD LUM APOA4 GAPDH SERPINA1 C1QA IGFALS IGLL5 KRT10 S100A9 CPB2 S100A8 AHSG FBLN1 ORM1 AFM SERPIND1 C8G CFI APCS HYDIN HBD F10 CDK5RAP2 APOE LRG1 SERPINC1 CLU GC A2M PROS1 F13B APOA2 PPBP A1BG C9 ITIH4 LCP1 CLC PZP CHMP4A LPA SERPINA4 F11 H3-5 CP H2BC13 HBA1 CFHR1 PF4 APOF SIGLEC16 TF SERPING1 C2 FETUB SAA4 LTF SELENOP KRT1 HABP2 ITIH1 C5 CPN2 SAA2 FCN3 LGALS3BP SPTLC3 FN1 STXBP5 AMBP ITIH3 PGLYRP2 HP F2 APOB C1QC AZGP1 THBS1
Column: 12953_2020_165_MOESM2_ESM.xlsx-SPSs_TB_SPSs_LTBI-GN

Genes (125): FCN3 C1QC HABP2 CPN1 C8A LUM GC STXBP5 MPO C4BPB HPX LGALS3BP FBLN1 LRG1 BTD SERPINA3 FGA F11 IGFALS SERPINA4 APOA2 PZP APOF TF C6 C8B RBP4 C5 HBA1 PGLYRP2 ITIH2 F10 CLU C16orf46 CD5L F13B AHSG CFB A2M ITIH4 FETUB SERPING1 SERPIND1 GPX3 C4A APOB C7 C1QB ACTB HYDIN AMBP C4BPA HP CP FGG CFI ORM1 SERPINF2 APOC2 ITIH3 APOC3 AGT CA2 ALB PLG APOE SAA1 AZGP1 C1QA C8G FN1 ATRN CFH APOH THBS1 CFHR3 CA1 SERPINC1 F2 JCHAIN S100A9 HBB FGB C2 CLEC3B SAA2 SERPINA1 KNG1 HRG C1S CHMP4A SERPINF1 SAA4 LTF LCAT AFM C4B LCP1 CRP APOA4 S100A8 CPN2 C9 LPA PROS1 APOA1 CDK5RAP2 GSN F12 APCS C1R PPBP APOD APOM CFHR2 C3 CPB2 VTN ITIH1 KLKB1 SIGLEC16 PON1 SERPINA6 A1BG ORM2
Column: 12953_2020_165_MOESM2_ESM.xlsx-SPSs_TB_SPSs_NTM-Gene_names

Genes (133): PZP LCP1 CFI PPBP VTN C8B SIGLEC16 APOC2 SERPIND1 C1R GC CPN1 H2BC13 APOH LTF HP HYDIN CPB2 FETUB ORM2 STXBP5 C9 TF C4BPA KLKB1 C1QC CA1 ALB S100A8 C16orf46 APOA4 BTD APOA1 HBA1 SAA2 A1BG C6 CHMP4A LPA LCAT ORM1 SERPINF2 C1QA CP FBLN1 S100A9 MPO SERPING1 HABP2 APOF C8A C4B F11 APOM APOE RBP4 CRP C1S C4BPB HPX CFH F2 C2 KNG1 PLG A2M C7 CD5L LUM AMBP F10 PF4 FGB PGLYRP2 SERPINA1 GPX3 H3-5 CFHR3 THBS1 DEFA3 C3 ACTB FCN3 HRG IGFALS APCS IGLL5 ATRN ITIH2 GSN FGG CDK5RAP2 LGALS3BP CA2 CLU AFM HBB CFHR2 APOB AZGP1 CPN2 APOD C5 FGA SERPINA6 CRISP3 APOC3 LRG1 C4A PROS1 SERPINA4 APOA2 PON1 JCHAIN ITIH3 SERPINF1 ITIH1 SERPINA3 F13B C1QB AHSG SPTLC3 SAA1 AGT SERPINC1 H2AC14 CLEC3B FN1 SAA4 CFB C8G ITIH4 F12
Column: 12953_2020_165_MOESM2_ESM.xlsx-SPSs_TB_SPSs_NTM-GN

Genes (64): C6 APCS C8A CRP SERPINF1 ALB FCN3 ITIH2 PLG HRG TMEM198 AGT C4BPA APOA1 IGFALS H2BC13 KRT1 C5 CFB ORM2 AZGP1 C1S C3 CFHR2 ITIH1 CFH GSN FN1 PROS1 ITIH4 HBA1 C4B HP HBD FGA JCHAIN SERPIND1 FGB PF4 KNG1 DEFA3 SERPING1 LPA SERPINA1 HYDIN APOH S100A9 ITIH3 A2M ORM1 C8G HBB SIGLEC16 APOA4 C1QC THBS1 SPTLC3 HPX APOE TF FGG APOB KRT10 SERPINF2
Column: 12953_2020_165_MOESM3_ESM.xlsx-ANOVA_significant_proteins_68-T_GN
Caption: TB, and LTBI with and without antigen stimulation is presented in Venn diagram-1 (Fig. **3**)  Additional file 3: Supplemental database 3. Global ANOVA analysis to identify the proteins that showed significant differences among the eight groups (HC, LTBI, NTM, and TB) in plasma samples with and without stimulation. To perform the quantization analysis, the LFQ values of each protein derived from MaxQuant were first log2 transformed and filtered to eliminate proteins with the most missing values. Missing values for other proteins were imputed and then multiple-samples test (ANOVA) was performed with Benjamini-Hochberg correction (FDR = 0.05), which led to 68 proteins that showed significant difference among the eight groups. P-values < 0.05 were considered statistically significant. Columns in the Excel files designate technical replicates (donated by rep), comparison groups, peptides, MS/MS count, ANOVA P-value, ANOVA q-value, T-test difference, t-test values, q-values, protein ID, protein names and gene names

Genes (129): FGB ITIH1 KRT2 VTN CFHR1 ATRN FETUB C8G CRP LPA HABP2 APOD C16orf46 RBP4 C4B MASP1 FN1 CFI APOC2 KLKB1 STXBP5 GPX3 SERPINF2 HRG CFP HYDIN ITIH3 AHSG CLU SERPINA1 CPN2 CFB LYZ CPN1 C6 APOC3 PROS1 F12 CHMP4A C1QA PON1 ITIH2 SERPINA7 A2M IGFALS AZGP1 SERPIND1 C1QB LUM ALB C1R F13B KNG1 TTR APCS C3 F2 C8B A1BG SERPING1 ACTB ITIH4 CPB2 CD5L C4A HBD LGALS3BP C4BPA PPBP KRT1 C2 GP1BA SELENOP TMEM198 C1S S100A8 SERPINF1 C5 APOA2 C7 APOA4 HP PRDX2 GC THBS1 APOH PGLYRP2 C9 APOE C1QC PLG CP F10 SERPINA3 C4BPB FCN3 SERPINC1 FGA TF PZP HPX SERPINA4 SELL SAA4 LRG1 CFHR2 ORM1 KRT10 APOB CA1 KRT9 AGT BTD HBA1 SIGLEC16 AFM FBLN1 APOM HBB FGG GSN C8A JCHAIN BCHE SERPINA6 AMBP APOA1 CLEC3B CFH
Column: 12953_2020_165_MOESM4_ESM.xlsx-SPSs_HC_UPSs_HC-Gene_names
Caption: presented in Venn diagram-1 (Fig. 3). A total groups of 287, 283, 277, and 30**4**  Additional file 4: Supplemental dataset S4. Independent-sample t-tests to identify proteins that were up-regulated or down-regulated upon stimulation with the ESAT-6/CFP-10 antigen cocktail. Fifty-nine proteins were significantly regulated upon stimulation with the ESAT-6/CFP-10 antigen cocktail in HC, 36 proteins were significantly regulated upon stimulation with the ESAT-6/CFP-10 antigen cocktail in LTBI, and four proteins were differently regulated upon stimulation with the ESAT-6/CFP-10 antigen cocktail in NTM, eight proteins were significantly regulated upon stimulation with the ESAT-6/CFP-10 antigen cocktail in active TB. Columns in the Excel files designate technical replicates (donated by rep), t-test significant, comparison groups, P-value, q value, t-test difference, protein ID, protein names and gene names. P-values < 0.05 were considered statistically significant

Genes (135): SERPINF1 SERPINA1 ITIH2 AHSG F10 PZP PLG H2AC14 CHMP4A C1R SERPINA6 LUM FGB APOH SAA4 ATRN SERPINC1 C3 HBD DEFA3 ALB CPN1 ORM1 SERPINA4 TF APOM C4BPB CFH C4BPA SELL PON1 HPX TMEM198 C5 C1QB BCHE C1QC CRP S100A8 C9 KRT10 A1BG TTR C8G C6 ITIH4 C1S IGFALS VTN JCHAIN SERPIND1 APOA2 CFB SERPINA3 HRG C7 HYDIN AFM TPM4 STXBP5 CFHR1 FN1 RBP4 ACTB C1QA SERPINA7 LYZ PROS1 CLEC3B HBB AMBP GPX3 HABP2 CA1 FETUB LPA APOC2 FBLN1 PGLYRP2 SERPING1 CP GP1BA APOB LRG1 CLU SIGLEC16 CPB2 ITIH1 THBS1 PRDX2 GC PPBP IGLL5 AZGP1 CFP APOA4 C8B C4A APOE A2M KRT9 HBA1 APOC3 F2 CPN2 BTD CFHR2 KRT1 MASP1 KNG1 C4B FGA LGALS3BP GSN SELENOP FGG SERPINF2 AGT HP PF4 APCS FCN3 CFI KRT2 KLKB1 APOA1 C16orf46 CD5L C2 C8A ITIH3 F13B APOD SPTLC3 F12
Column: 12953_2020_165_MOESM4_ESM.xlsx-SPSs_HC_UPSs_HC-GN

Genes (104): HBA1 TF LUM C8B FGA C1S A2M CA1 SERPINA6 C3 APOE KLKB1 F11 ALB SERPIND1 C4B C4A FGG LRG1 APOB HYDIN CFI F2 SERPINF2 BCHE C16orf46 C1QC CA2 PON1 F10 A1BG HBB ITIH2 APOC2 C1QB ATRN CFH JCHAIN SAA4 HRG C8G APOA2 GC CP SERPINA3 FGB KRT1 APOM HBD PRDX2 C4BPA SERPINF1 CPN1 ITIH4 DCP2 AGT GSN CD5L FCN3 C4BPB PGLYRP2 ITIH1 C5 CLU PPBP C7 CPN2 APOH C8A RBP4 AFM APOA4 SIGLEC16 CLC PLG ACTB C6 ITIH3 APOD APCS CFHR1 THBS1 F13B SERPINA1 LPA KNG1 KRT10 AMBP C1R CHMP4A STXBP5 SERPING1 PZP SERPINC1 HABP2 AZGP1 HERC2 F12 FN1 C2 C9 APOA1 CFB VTN
Column: 12953_2020_165_MOESM4_ESM.xlsx-SPSs_LTBI_UPSs_LTBI-Gene_names

Genes (108): KRT1 AGT A1BG CD5L HRG FGG C1R ITIH3 TF APOM ITIH1 ALB F10 CPN2 CLU CA1 FN1 THBS1 LRG1 C4BPA JCHAIN VTN DEFA3 BCHE F12 CFHR1 AMBP CFB FCN3 GC APOA1 SERPINF2 CP HBA1 FGA PPBP C8A GSN APCS A2M PLG RBP4 SPTLC3 APOH C2 HBB HABP2 C4B C8B F2 CHMP4A HYDIN ATRN KNG1 C4A C5 SERPINA1 AZGP1 APOD IGLL5 C4BPB APOE C1S APOA4 APOC2 CPN1 SIGLEC16 C7 AFM APOB PGLYRP2 SERPINC1 HERC2 CA2 CFI C9 F11 PF4 CFH ITIH2 SERPIND1 C1QB C6 APOA2 C16orf46 C1QC PZP HBD SAA4 STXBP5 F13B LUM SERPINA3 KLKB1 PRDX2 DCP2 LPA CLC FGB KRT10 SERPINF1 SERPINA6 SERPING1 ITIH4 C3 PON1 C8G ACTB
Column: 12953_2020_165_MOESM4_ESM.xlsx-SPSs_LTBI_UPSs_LTBI-GN

Genes (107): TMEM198 APOC2 SERPINA3 CA2 APOA1 GC ITIH4 C1R C8G SAA4 HP GSN LUM CFHR3 FGB CPB2 TF LRG1 JCHAIN AFM HABP2 APOD SERPINA6 CA1 F2 SERPINF1 CFI HPX AZGP1 CPN2 CFHR1 APOA4 SERPIND1 FCN3 C9 APOE KRT2 APOH CLU SERPINF2 CPN1 APCS F13B FGG PZP BCHE APOB VTN SERPINA1 PROS1 C6 LPA SERPING1 A1BG HRG ITIH2 ACTB C5 CHMP4A C1QB SIGLEC16 IGFALS HYDIN C1QC FGA F10 C4A C4B APOA2 FN1 AGT C8A APOM HBB ATRN F12 CFH PON1 KRT10 C4BPA ALB CFB KRT1 CFHR2 C7 LGALS3BP AMBP PLG C3 CP SERPINA4 F11 A2M ITIH1 SERPINC1 STXBP5 APOF PPBP KNG1 CD5L ITIH3 C2 HBA1 C8B PGLYRP2 KLKB1 C1S
Column: 12953_2020_165_MOESM4_ESM.xlsx-SPSs_NTM_UPSs_NTM-Gene_names

Genes (111): APCS HYDIN PROS1 CLU TF HRG SERPINA6 CPB2 LGALS3BP APOH CFHR3 SERPINF1 STXBP5 FCN3 BCHE LUM ITIH3 APOC2 CPN1 CFI AZGP1 A2M C4B F13B HABP2 DEFA3 C4A GC HP C1QC ITIH2 CA2 C4BPA CFH HPX SERPINA1 APOD SERPINA3 CFB SERPINA4 C3 F11 APOA1 FGG KLKB1 AMBP ACTB F2 C8G C1QB APOF CHMP4A CPN2 SERPINC1 APOM CFHR1 PZP SERPING1 KRT10 CP CFHR2 PLG C1S AGT C8B PF4 AFM C2 C9 GSN LPA ITIH4 C6 ATRN F10 SIGLEC16 SPTLC3 JCHAIN HBA1 CD5L PPBP HBB VTN APOB SERPIND1 TMEM198 SERPINF2 KRT1 IGLL5 ITIH1 ALB IGFALS PGLYRP2 CA1 C8A FGA C7 FGB FN1 APOA4 SAA4 LRG1 KRT2 C5 A1BG APOA2 F12 PON1 APOE C1R KNG1
Column: 12953_2020_165_MOESM4_ESM.xlsx-SPSs_NTM_UPSs_NTM-GN

Genes (141): CFB S100A8 SERPIND1 CLEC3B C8G C8A LCP1 HBA1 ITIH3 C5 A2M C1QA SERPINA4 SERPINF1 ATRN APOH C7 CFHR2 SERPING1 F10 YWHAZ CPN2 CHMP4A AMBP CD5L APCS HBB CA2 GC MPO PROS1 ORM2 LRG1 CFHR4 APOM SAA2 ITIH2 ALB SAA1 CFH SERPINA3 SELENOP CP VTN PGLYRP2 FGG HYDIN FETUB HPX MASP1 LYZ BTD SERPINA1 STXBP5 APOB GSN THBS1 PPBP PLG KLKB1 FGA GAPDH C8B HABP2 SERPINF2 LUM F2 C2 SAA4 KRT1 AZGP1 C1QC C3 FGB APOC3 CPN1 SERPINA5 TTR C16orf46 CFI KNG1 A1BG AFM C1QB IGFALS SIGLEC16 CDK5RAP2 APOA1 AHSG F13B APOA2 C4BPA SERPINA7 SERPINC1 ECM1 C1S APOD CLU C1R HRG RBP4 BCHE FN1 CPB2 LPA APOF S100A9 LTF C6 ITIH4 PZP F13A1 ACTB ITIH1 APOE CRP C4A CA1 FBLN1 SERPINA6 PON1 F12 C9 GPX3 LGALS3BP C4BPB F11 LCAT APOA4 KRT10 CFP APOC2 CFHR3 HP ORM1 C4B JCHAIN FCN3 AGT CFHR1 GP1BA
Column: 12953_2020_165_MOESM4_ESM.xlsx-SPSs_TB_UPSs_TB-Gene_names

Genes (150): HPX APOC3 KLKB1 ITIH3 BCHE F11 TTR BTD S100A9 LTF MASP1 PROS1 SERPING1 F2 TPM4 VTN SERPINA7 C5 APOA4 F12 PF4 THBS1 SERPINF1 LCP1 C7 LRG1 C1QB H3-5 YWHAZ HABP2 SERPINA6 C4BPB F13A1 PLG CFH PPBP AGT CFI SERPINA4 APOE CRISP3 PGLYRP2 GC SAA4 SIGLEC16 HBB CFP CHMP4A GP1BA SPTLC3 S100A8 F13B SERPINC1 CPN2 APOA1 AZGP1 CFHR4 HP C4BPA JCHAIN A1BG FETUB DEFA3 CA1 SAA2 CA2 STXBP5 LCAT HBA1 ITIH2 FN1 C8B SERPINA5 SAA1 HRG GSN APOB ITIH4 MPO SERPIND1 ORM1 SERPINA1 IGFALS CP C9 APOC2 LUM CFB FCN3 C6 CD5L CFHR1 PON1 C1S C8A FGA LYZ PZP KNG1 H2AC14 C3 SELENOP CRP H2BC13 ACTB FBLN1 GAPDH APOD LGALS3BP SERPINF2 C4A ALB LPA ATRN A2M AMBP C2 APOA2 CPB2 CLEC3B HYDIN C1R C1QA C16orf46 CFHR2 RBP4 ECM1 KRT1 CLU CPN1 FGB FGG GPX3 APOM APOF IGLL5 AFM ITIH1 SERPINA3 APCS C8G AHSG C1QC APOH CFHR3 ORM2 F10 C4B KRT10 CDK5RAP2
Column: 12953_2020_165_MOESM4_ESM.xlsx-SPSs_TB_UPSs_TB-GN

Paper: PMC7603755
